Source: Rummagene, which extracts columns of genes from supplementary tables. Genes are given as human symbols even where the study used another organism, and not in the table's order.

Genes (329): ABCA10, ABCA8, ABCB7, ABHD10, ABHD8, ABI2, ACBD4, ACO1, ACOX1, ACOX2, ADGRA3, AIP, AKAP9, ALPK1, APOBEC3C, ARHGAP12, ARHGAP28, ARHGAP32, ARHGAP42, ARHGEF3, ARHGEF40, ARID4B, ARL4C, ARL5B, ARRB2, ARSG, ASB8, ATP6V0A1, ATP6V1A, ATP6V1B2, ATPAF1, AUH, BABAM2, BACH1, BACH2, BCAS3, BDH2, BMF, BNC2, BRWD1, BSDC1, C11orf96, C1RL, C1orf54, CABLES2, CACNG7, CALCOCO1, CAMK2D, CAMLG, CAPS2, CASP10, CCDC125, CCDC93, CCS, CDKN2B, CDX1, CEP350, CFAP69, CGNL1, CHST11, CHST14, CHST15, CIMAP1B, CIRSR, CISH, CLDN11, CLIP4, COG5, CREB5, CRIPT, CRY2, CRYL1, CZIB, DCP1A, DENND10, DENND5B, DNAJC21, DNAJC4, DNALI1, DOCK4, DOP1B, DRAM2, DSE, DTWD1, DYM, DYNC2H1, DYNC2LI1, EBF3, EEF2, EFS, EGFR, EIF1, EIF3L, EIF4B, EPB41, EPG5, EPHX2, ERAP2, F2RL2, FAIM2, FAM107B, FAM171A2, FAM20A, FAM20C, FBXL5, FER1L6, FLRT2, FMO4, FOXC1, FOXO4, FRMD4A, FST, FUT8, FXR1, FYCO1, FZD2, GAB1, GABARAPL1, GCC2, GEMIN8, GORAB, GPRASP1, GPRASP2, GPRC5B, GRHL1, GRIPAP1, GSDMD, GSTM4, H1-0, H1-2, HBP1, HDAC5, HES1, HMGXB4, HOXA2, HOXB3, HOXB8, IER2, IFIH1, IFIT1, IFNE, IFT140, IGBP1, IKZF4, IL17RD, IQCN, IRAK2, ISYNA1, ITGB8, KCNAB2, KCTD7, KIFAP3, KLC4, KLHL24, KREMEN1, KSR1, LDB2, LGR4, LIPC, LMTK3, LRBA, LRRC2, LTA4H, LTBP4, MAB21L1, MACF1, MANBA, MAP3K20, MARCHF6, MBP, MCC, MFAP4, MIB1, MIMS2, MOB3C, MON2, MORC3, MSC, MTA3, MTMR3, MXD4, N4BP2L1, NAMPT, NBEA, NBR1, NDUFA10, NEK6, NF1, NFKB2, NHSL3, NOD1, NPC2, NPHP1, NR1D1, NR3C2, NSRP1, OPLAH, P4HTM, PAN3, PAPOLG, PARP14, PBX2, PCDHGA11, PDE4DIP, PDE5A, PELI1, PEX11G, PHLPP1, PIGL, PIK3IP1, PIP4P1, PKIA, PLEKHA5, PNMA8A, POU6F1, PPIG, PPP2R1B, PRKG1, PRKG2, PRRX1, QARS1, RAB11FIP4, RAPGEF3, RCOR3, RFX2, RGL2, RGS16, RGS17, RICTOR, RND1, RNMT, RPL13A, RPL4, RPS6KA5, RRAGB, RRM2B, RSF1, RTP4, RUFY1, RXRB, SATB1, SBSN, SCAI, SCYL3, SDCCAG8, SERPINB9, SH3RF2, SHF, SIPA1, SLC22A17, SLC22A3, SLC25A23, SLC25A25, SLC49A4, SLC7A14, SLU7, SMO, SNX9, SOCS3, SOX9, SP100, SRGAP2, SRGAP2C, ST3GAL5, STEAP1, STEAP2, STK32A, STX1B, SUN1, SYT11, TANC1, TBC1D15, TBC1D17, TBC1D22B, TBX19, TCP11L2, TEF, THEMIS2, TM7SF2, TMEM138, TMEM35A, TMEM67, TMEM68, TMEM8B, TNFAIP6, TNFSF10, TOPORS, TPP1, TRAK1, TRANK1, TRIL, TRIM5, TRIM8, TRIP11, TSC22D1, TSHZ2, TTBK2, TULP3, TXLNB, UBA7, UBE4B, UBXN4, UFL1, USP40, VAMP2, VDR, VGLL4, VMP1, VPS51, VPS54, WAC, WBP2, WDTC1, WIPF1, WIPI1, XRN1, YIPF6, ZER1, ZFAND5, ZNF277, ZNF358, ZNF451, ZNF524, ZNF624, ZNF764, ZNF775, ZNRF1, ZNRF2, ZSWIM6
Column: 13059_2022_2662_MOESM2_ESM.xlsx-Table_S1-Table_S1_Differentially_expressed_genes_in_each_expression_cluster
Caption: [17]. Cells were harvested immediately before induction (T00), every 4 h over the first **2**  Additional file 2: Table S1. Differentially expressed genes in each expression cluster. Table S5. Protein-coding genes uniquely found in each LAD class. Table S7. Location of enhancers targeted to DE genes in each LAD class

Genes (615): ABI1, ACP6, ADAMTS10, ADAMTS6, ADARB1, ADCY4, ADD2, ADIPOR1, ADORA1, AFF3, AFMID, AFTPH, AGBL5, AGRN, AGTRAP, AHNAK2, AHRR, AJUBA, ALDOC, AMOTL2, AMPD3, AMZ2, ANKRD13D, ANKRD37, ANKRD50, ANP32E, AP4E1, APAF1, APBB1, APOBEC3G, APOLD1, ARHGAP11A, ARHGAP19, ARHGEF25, ARHGEF28, ARID5A, ARMC9, ARNT, ARNT2, ARRDC4, ASB1, ASB3, ASPHD2, ATF6B, ATG7, ATP2A3, ATP6V1E2, ATP7A, ATP8B1, ATP8B4, ATRX, ATXN1, AXL, AZI2, AZIN2, B3GALT2, B3GNT8, B4GALNT4, BAIAP2L1, BASP1, BCL11A, BDKRB1, BEST4, BET1, BHLHE41, BICC1, BICDL2, BRCA2, BTBD9, BTF3L4, BTN2A2, C17orf100, C1GALT1, C1orf198, CA12, CALHM5, CALM3, CAMSAP2, CAMTA1, CASP4, CATSPER2, CBR3, CCDC102A, CCDC122, CCDC186, CCDC34, CCDC50, CCDC71L, CCL2, CDK17, CDK18, CDK19, CDKN3, CELSR2, CEMIP, CEP112, CEP170, CFH, CH25H, CHD3, CHIC2, CIRBP, CIT, CLCN4, CLDN12, CLIP1, CNOT2, CNTNAP1, COPS7A, CORO2A, CPNE2, CRAT, CREB1, CREBL2, CSF3, CSGALNACT1, CSNK1G3, CSRNP3, CSTPP1, CTF1, CTNNBIP1, CTTNBP2, CTTNBP2NL, CXCL1, CXCL2, CXCL3, CXCL8, CYB5R4, CYLD, CYP24A1, DAAM1, DAB2, DACT1, DALRD3, DAPK2, DBP, DCAF5, DCLK3, DCTN6, DDHD2, DDOST, DEDD2, DEK, DENND1B, DENND5A, DHRS1, DLG3, DLGAP1, DNAJC18, DOCK1, DOK5, DORIP1, DSTYK, DTNA, DTWD2, DTX3, DYNLT5, EFHC2, ELL, ELP2, EML4, EMSY, ENO2, ENOX1, ENTPD4, EPDR1, EPOR, EPSTI1, ERCC6, ESPNL, FAM110A, FAM13C, FAM241B, FANK1, FBXO21, FBXO25, FBXO6, FERMT3, FGF2, FGF5, FGGY, FIG4, FIP1L1, FKBP8, FKBP9, FLG, FOXD1, FOXP1, FRMD6, FRMPD4, FRRS1, FRY, FUNDC1, FZD6, GAB2, GALC, GANAB, GARRE1, GATA6, GBP3, GDF15, GDPD1, GJA1, GLG1, GNAI1, GNAZ, GNB5, GNE, GOLGA2, GOLPH3L, GPR161, GPR85, GRAMD1A, GRAMD1B, GSAP, GSTZ1, GTF2H5, GTPBP1, HACD4, HACE1, HAS2, HAS3, HDIP1, HERC4, HFE, HINT3, HIVEP2, HLA-C, HOXA3, HPCAL1, HPS3, HR, IAH1, ICAM1, IDH2, IER3, IFI27L2, IFNGR2, IFT43, IFT88, IGFBP3, IKZF2, IL13RA1, IL1A, IL1B, IL6, IMPACT, INHBE, INPP4B, INTU, IP6K1, IQSEC2, IRF2BP2, ITPR3, JAM2, JCAD, KCNH1, KCNJ15, KCNK2, KCTD1, KCTD11, KCTD16, KCTD20, KDM5B, KLF17, KLF2, KLF3, KLF5, KLHDC7B, KLHL28, KLHL5, KRABD5, KRT80, LATS2, LCTL, LDLRAP1, LGALSL, LHPP, LIF, LIMA1, LMBRD2, LMO4, LNX1, LRCH2, LRP10, LRRC8C, LZTS1, MAFF, MAFK, MAGEF1, MAMSTR, MAP1S, MAP3K10, MAP3K8, MAPK3, MARCHF2, MARCKS, MATCAP2, MCTP2, MCU, MDFI, METTL26, METTL27, MGST3, MICB, MLLT11, MNS1, MOV10, MOV10L1, MRC2, MSI2, MSRA, MTF2, MTIF3, MTMR1, MTMR11, MVP, MXRA8, MYCT1, MYEF2, MYLK, MZT2A, NAA40, NAB1, NADK2, NCALD, NCSTN, NDRG3, NDRG4, NEDD1, NEMP2, NFATC1, NFKBIZ, NHLRC2, NHS, NICOL1, NIPA1, NIPSNAP1, NIPSNAP2, NIPSNAP3B, NLRC5, NLRP1, NME5, NMRAL1, NMRK1, NOTCH3, NPR3, NR1H2, NR4A2, NRDC, NRXN2, NSD2, NT5DC1, NUAK2, NUDT2, NUMB, NYNRIN, OAZ1, P2RX4, P3H4, PABPC4L, PAM, PANX2, PAPPA, PARP3, PATJ, PBLD, PCBD1, PCCB, PCDHGA1, PCIF1, PCLAF, PDGFC, PDK2, PDLIM2, PDP1, PEX2, PHACTR2, PHF13, PHLDA1, PHLDB2, PIK3CD, PIN1, PIP5K1A, PJA2, PLCB1, PLD1, PLEKHG5, PLEKHH2, PLIN3, PNPLA6, POLL, POU2F2, PPARD, PPFIBP1, PPFIBP2, PPM1H, PPP1R13L, PPP2R3A, PPP3CA, PPP4R4, PRDM5, PRELID2, PRKCI, PRKCZ, PRPH2, PRPSAP1, PRR11, PRR16, PRR29, PSD3, PTBP3, PTGER4, PTGFRN, PTGIR, PTK2, PTPRH, PTTG1, PUS10, PYGL, PYGM, PYROXD2, RAB23, RAB27B, RAB2B, RAB32, RAB3A, RAB3IP, RAB5A, RAB7B, RADIL, RAI14, RALGPS2, RANBP9, RASA1, RASSF2, RASSF5, RASSF8, RASSF9, RBM47, RBPJ, RC3H2, RCAN1, RDH10, RFLNA, RGS3, RGS4, RHD, RHNO1, RHOBTB1, RHOJ, RIPK2, RIT1, RND3, ROBO2, ROBO3, RTKN2, RTN1, RTTN, RUNX1, RUSC2, S100A6, SAMD12, SBF2, SBNO2, SCMH1, SDSL, SELENON, SEMA3D, SEMA4F, SENP7, SEPTIN8, SERAC1, SERTAD2, SH2D4A, SH3RF1, SIDT2, SLC11A2, SLC12A5, SLC16A7, SLC23A1, SLC25A4, SLC26A11, SLC2A3, SLC2A4RG, SLC39A10, SLC39A14, SLC39A8, SLC43A3, SLC4A3, SLC4A7, SMURF1, SMURF2, SNAP23, SNAPC1, SNX24, SOCS5, SOCS6, SOX4, SP6, SPACA9, SPECC1, SPEG, SPICE1, SPMIP4, SPRED2, SPRED3, ST3GAL6, STARD13, STAT1, STAT4, STING1, STK38L, STMN1, STX7, SV2A, SYNE1, SYTL2, TANGO6, TAX1BP1, TBC1D2, TBC1D23, TBC1D9, TBX5, TCF4, TCIM, TCTN2, TENM2, TGFBR1, TGIF1, THBS3, THOC6, TIA1, TLCD5, TLE4, TLR1, TMC7, TMCC2, TMCO4, TMEM106C, TMEM17, TMEM219, TMEM231, TMEM234, TMEM268, TMPO, TNFAIP1, TNFAIP2, TNFAIP8, TNFRSF11B, TNFRSF25, TNFRSF8, TNFSF12, TNIP1, TNIP3, TNS3, TOM1, TOM1L1, TOP2B, TPD52L1, TPST1, TRAPPC13, TRIM59, TRIM6, TRIQK, TRMT2B, TRPA1, TSG101, TSHZ3, TTC31, TTC8, TUFT1, TVP23C, UBA6, UBE2R2, UBL3, UBR1, UGCG, USP6NL, USP9X, VEGFA, VEGFB, VEGFC, VPS28, VPS35L, VPS37C, VSTM4, VWA8, WDR11, WDR26, WDSUB1, WEE1, WIPI2, WSB1, WWC1, WWP2, WWTR1, ZBTB17, ZC3H12A, ZDHHC17, ZFAND6, ZMYM4, ZMYM5, ZNF25, ZNF281, ZNF365, ZNF449, ZNF521, ZNF609, ZNF630, ZNF677, ZNF827, ZNF839, ZP1, ZSWIM4
Column: 13059_2022_2662_MOESM2_ESM.xlsx-Table_S1-Unnamed_1

Genes (969): ABCA5, ABCB8, ACKR3, ACOT2, ACOT7, ACTA2, ACTB, ACTG1, ACTL6A, ACTN4, ACTR1B, ADAP1, ADCY7, ADGRE5, ADGRF5, ADGRG6, ADPGK, AFG1L, AGA, AGTPBP1, AHR, AIDA, AK2, AK5, AKAP10, AKTIP, ALDH1A1, ALDH1L2, ALDH3B1, ALDH7A1, ALOX5AP, ALPK2, AMIGO2, ANAPC15, ANGPTL6, ANKRD22, ANLN, ANTXR1, ANXA1, ANXA11, ANXA2, ANXA5, ANXA7, AP1M1, AP1S1, AP2A2, AP2B1, AP3B1, APBA2, APIP, APOO, APOOL, APRT, ARAF, ARFGEF3, ARG2, ARHGEF10L, ARHGEF19, ARHGEF37, ARL10, ARL8A, ARMC2, ARMH3, ARPC1A, ARPC2, ARPC5, ARSL, ARVCF, ASB5, ASCL2, ASH2L, ASNS, ASPHD1, ASPM, ATG9B, ATL3, ATP11C, ATP5IF1, ATP5MF, ATP5PD, ATP6AP1, ATP7B, ATP8B3, ATPSCKMT, AURKA, AURKB, B3GNT4, B4GALT1, B4GALT7, B9D2, BACE2, BAG2, BARD1, BBS7, BCAT1, BCKDK, BCL7C, BCLAF1, BCLAF3, BFAR, BIRC5, BLM, BLVRA, BMP1, BNIP3, BORCS8, BRIP1, BTBD10, BTN2A1, BUB1, BUB1B, C17orf75, C5AR1, C5AR2, C5orf46, C6orf132, C6orf62, C8orf58, CA9, CABP1, CACNA2D1, CACNA2D3, CACNB1, CACNB3, CAPN1, CAPNS1, CAPZA1, CARD19, CARS1, CASKIN1, CAVIN3, CBX1, CBX5, CCBE1, CCDC112, CCDC167, CCDC184, CCDC188, CCDC24, CCDC9, CCDC91, CCDC9B, CCL20, CCNA2, CCNB1, CCNB2, CCNDBP1, CCSAP, CCT6B, CCZ1B, CD151, CD2AP, CD55, CDC20, CDC25C, CDC42BPA, CDC42EP3, CDCA2, CDCA3, CDCA8, CDH4, CDK1, CDK16, CDK2, CDK7, CDKN2D, CDS1, CEBPG, CENPA, CENPF, CENPI, CENPK, CENPM, CENPW, CEP135, CEP15, CEP41, CEP55, CEP70, CERS5, CFAP20DC, CFAP96, CFI, CFL1, CGREF1, CHAC1, CHAF1B, CHCHD6, CHEK2, CHML, CHMP3, CIB2, CIP2A, CKAP2L, CLEC14A, CLIC4, CLIP3, CLPTM1L, CLSTN1, CNN1, CNOT6, COL12A1, COL1A1, COL1A2, COL3A1, COL5A1, COL5A2, COL8A1, COMMD4, COMT, COMTD1, COPG2, COPZ2, COTL1, COX6A1, COX8A, COXFA4, COXFA4L2, CPLANE2, CPTP, CRIM1, CRIP2, CRKL, CSNK1E, CST2, CTDSP1, CTNNA1, CTSZ, CYB5R2, CYB5R3, CYBA, CYFIP1, DAPK1, DARS1, DCAF15, DCLRE1A, DDX41, DEPDC1, DERA, DGUOK, DHRS13, DHRS7B, DIRAS1, DKK3, DLGAP5, DNAH14, DNAJC17, DNAJC22, DNASE1L3, DNER, DOCK7, DPP3, DSG2, DSTN, DTD1, DTNBP1, DYNC1I2, DYNLRB1, DYRK4, DYSF, E2F7, E2F8, ECT2, EDF1, EEF1A2, EFCAB11, EFEMP2, EFNB3, EHBP1L1, EHD2, EIF2S2, EIF4EBP1, EIF6, ELOB, EMC1, EMP3, ENG, ENO1, ENPEP, EOGT, EOLA1, EPN1, EPRS1, EPS8L2, ERBIN, EREG, ERFE, ERI3, ERLIN2, ERMAP, ERO1A, ESYT2, ETNK2, EXD2, EZH2, F12, FAAP20, FAM124A, FAM162A, FAM167A, FAM219A, FAM76B, FANCC, FANCD2, FAS, FAXC, FBLIM1, FBLN5, FBXL2, FBXO27, FBXO7, FBXW4, FCHSD1, FECH, FER, FEZ2, FGL2, FIBP, FIS1, FKBP10, FKBP1B, FLNA, FLOT2, FN1, FNBP1L, FNDC1, FOXM1, FPGS, FSD1, FUCA2, G6PC3, GAL3ST4, GALK1, GALNS, GALNT2, GAPDH, GAREM2, GARS1, GAS6, GBA1, GBP1, GCH1, GCNT4, GDAP1, GGT5, GINS1, GINS2, GINS3, GIP, GK, GLI1, GLTP, GLUD1, GLYATL2, GLYCTK, GNAI2, GNAS, GNB1, GOT1, GPI, GPRC5A, GPT2, GPX7, GREM2, GRHPR, GSS, GSTCD, GTSE1, GUK1, HACD1, HAGH, HAS1, HAX1, HCLS1, HDAC3, HDDC2, HDHD5, HECW2, HEPHL1, HERPUD1, HHIPL2, HIF1A, HINT1, HIP1R, HJURP, HMMR, HMOX1, HNRNPA1, HNRNPH3, HNRNPL, HOMER2, HOXB7, HPSE, HSBP1L1, HSD3B7, HSP90B1, HSPA13, HYAL1, IARS2, ICAM5, IFT81, IGSF3, IGSF8, IGSF9B, IKBIP, IL15, IL27RA, IL6R, INO80E, IPO5, IQGAP3, IQSEC3, IRAG1, ISM2, ITGA1, ITGAV, ITGB1, ITGB5, ITGBL1, JADE2, JARID2, JHY, KATNAL1, KCNK15, KCNT2, KCTD9, KDM2B, KIAA1191, KIAA1671, KIF11, KIF14, KIF15, KIF18A, KIF18B, KIF20A, KIF22, KIF23, KIF24, KIF2C, KIF4A, KIFC1, KLF12, KNL1, L1CAM, LAMP1, LCLAT1, LGMN, LIG1, LIG3, LIMS2, LIN54, LIN9, LIPM, LMBR1L, LMNB1, LMOD1, LONP1, LOX, LOXL2, LPGAT1, LRAT, LRRC3, LRRC42, LRRFIP2, LSM14B, LSM4, LTBP1, LYN, MAD2L1, MAGOHB, MALT1, MAN1B1, MAP2K1, MAP4, MAP6, MAPDA, MAPK6, MAPKAPK3, MARCHF4, MATN3, MBD2, MCUB, MEA1, MEAK7, MED14, MED16, MEF2D, MELK, METRNL, METTL22, MGST2, MICAL1, MID2, MIX23, MKI67, MLLT1, MMP24OS, MNAT1, MNMIP1, MORN4, MOSPD3, MPG, MPI, MPP2, MPZL3, MREG, MRGPRF, MRPL28, MSH3, MTHFD1L, MTMR2, MTPN, MTRFR, MUC1, MUC12, MUC13, MVB12B, MXI1, MYADM, MYBL2, MYH15, MYL12A, MYL6, MYL9, MYO1B, MYO1C, MYO3B, MYOF, NAALADL1, NACAD, NAGA, NAGK, NAGS, NALCN, NANOS3, NAP1L2, NCAPG, NCAPG2, NCAPH, NCKAP1, NDC80, NDUFA8, NDUFB10, NDUFB2, NDUFB8, NDUFC1, NDUFS2, NDUFS5, NDUFS6, NDUFS8, NEIL3, NEK2, NFE2L1, NHERF2, NIBAN2, NID2, NINJ2, NIPSNAP3A, NLRX1, NME1, NME4, NOMO1, NOMO2, NOS3, NPAS2, NREP, NRP2, NRSN2, NTAN1, NUDT22, NUF2, NYAP1, OAS3, OIP5, OLFM1, OSBPL10, OTOGL, P4HA1, P4HA2, P4HB, PAICS, PAQR5, PAQR7, PARP8, PARVA, PBK, PCBD2, PCED1B, PCK2, PCNX4, PDCD10, PDIA3, PDIA5, PDK1, PDLIM7, PDZD11, PEA15, PEAR1, PENK, PERP, PEX10, PEX26, PEX7, PF4, PFKFB4, PFKL, PFN1, PFN2, PGAM1, PGK1, PGM1, PHACTR4, PHKA1, PHPT1, PI3, PIAS2, PICK1, PIGB, PIGO, PIH1D1, PIK3CB, PIMREG, PIP4K2C, PKM, PKN1, PKP3, PLA2G5, PLAC1, PLEC, PLK1, PLN, PLOD1, PLOD3, PLP1, PLP2, PLXNB3, PNPLA4, POC1A, PODNL1, POGLUT3, POLE4, POLR2I, PON2, PPCS, PPFIA4, PPIA, PPIB, PPIL4, PPIP5K1, PPP1R14A, PPP1R14B, PPP1R15A, PPP1R21, PPP2R5B, PPP4R1, PRC1, PRDX1, PRDX2, PRELID3A, PRG4, PRIM2, PRKAA2, PRKAR1B, PRKCD, PRKCH, PRKCSH, PRL, PRMT2, PRMT9, PROS1, PRR13, PRR15, PSAT1, PSEN2, PSMD7, PSME3IP1, PSMF1, PSPH, PSTPIP2, PTPA, PTPN12, PTPRN, PTTG1IP, PTX3, PXDN, PYCR2, PYY, RAB11FIP1, RAB17, RAB27A, RAB36, RAB39B, RAB43, RAB6A, RAD23B, RAD51AP1, RALB, RALY, RAP1GDS1, RARG, RASGEF1A, RB1, RBBP8, RBKS, RCN3, RCOR2, REEP4, RELL2, REXO2, RFXANK, RGS14, RHBDD3, RHBDF2, RHOA, RHOC, RIMS1, RIOK3, RMI1, RMI2, RNF144B, RNF181, RNF41, RNF6, RNH1, RNPEP, ROGDI, ROMO1, RPN2, RRM1, RSL24D1, RSPH3, RTCA, RUBCNL, RUSC1, S100A10, S100A11, S100A3, S100PBP, SAMD15, SAPCD2, SARDH, SCAMP5, SCAPER, SCN2A, SCRG1, SCRN1, SDF4, SEC11C, SEC14L4, SEC63, SELENOW, SEPTIN4, SERGEF, SERP2, SERPINH1, SERPINI1, SFRP4, SFXN3, SGO1, SGPL1, SH3BP4, SH3KBP1, SHC1, SHCBP1, SHISA4, SHMT2, SKA1, SKA3, SKP2, SLC16A3, SLC16A5, SLC18B1, SLC1A4, SLC1A5, SLC22A15, SLC29A3, SLC2A1, SLC2A8, SLC2A9, SLC35E3, SLC36A4, SLC38A1, SLC38A10, SLC38A4, SLC38A5, SLC6A9, SLC75A1, SLC8A1, SLC8A2, SLX4IP, SMAD2, SMARCA2, SMARCAL1, SMC2, SMS, SMYD2, SNRPA, SNRPF, SNTB1, SNX17, SNX7, SORBS3, SPAG4, SPAG5, SPARC, SPATA20, SPC24, SPC25, SPDYE3, SPOCD1, SRPK2, SSTR1, STAC, STC1, STC2, STEAP3, STK11IP, STK17A, STK32B, STPG1, STT3B, STX2, STXBP2, STYXL1, SULF1, SULT1A1, SUPT3H, SUSD1, SWAP70, SYDE1, SYMPK, SYNC, SYNPO2, TADA3, TAGLN, TAGLN2, TARS1, TBC1D22A, TBCB, TBXA2R, TCTA, TDRD7, TEAD2, TEAD3, TES, TET1, TFR2, TGFB1, TGFBI, THAP8, TICAM1, TLE5, TLN1, TM4SF20, TM6SF2, TM7SF3, TMEM106A, TMEM134, TMEM141, TMEM14B, TMEM154, TMEM171, TMEM182, TMEM204, TMEM44, TMEM47, TMEM62, TMOD3, TMSB10, TMUB1, TMX3, TNC, TNFSF13, TOP6BL, TOR4A, TP53BP2, TP53I11, TP53I3, TPGS2, TPI1, TPM2, TPM4, TPX2, TRADD, TRAF5, TRAPPC1, TREM1, TRIP13, TRIP4, TROAP, TRPT1, TRPV2, TRPV4, TSEN34, TSPAN17, TSPAN18, TSPAN33, TSPO, TTC13, TTK, TUBA1A, TWF2, TWSG1, TXNRD2, UBA1, UBE2C, UBE2E2, UBXN11, UBXN2B, UBXN8, UCHL1, UFSP2, UGGT2, ULBP2, UPP1, UPRT, UQCRC1, UROD, UST, VASN, VAT1, VEPH1, VKORC1, VLDLR, VPS29, VPS35, VRK2, VWA1, WARS1, WASF1, WDHD1, WDR41, WDR45B, WDR54, WDR62, WFDC1, WNT5A, WSB2, XPOT, XXYLT1, XYLT2, YARS1, YBX1, YDJC, YEATS2, YIF1B, ZBTB7B, ZC4H2, ZDHHC12, ZDHHC13, ZDHHC21, ZFP64, ZMAT4, ZMYND8, ZNF33B, ZNF391, ZNF419, ZNF428, ZNF470, ZNF512, ZNF532, ZNF613, ZNF653, ZNF772, ZNF793, ZNF860, ZSWIM7, ZWILCH, ZWINT
Column: 13059_2022_2662_MOESM2_ESM.xlsx-Table_S1-Unnamed_2

Genes (431): AAR2, ACAD8, ACSL3, ACTR5, ACVRL1, ADAMTS4, ADIPOR2, AFG3L2, AHCTF1, ALG2, ALG9, ALKBH1, AMER1, ANAPC2, ANKDD1A, ANKRD34A, ANKRD40, ANKRD54, AR, AREL1, ARHGAP26, ARHGAP45, ARHGEF18, ARRB1, ASTE1, ATG16L1, ATL2, ATMIN, ATP2A1, ATXN7L2, AXIN2, BAHD1, BLMH, BMP2K, BRAT1, BRD2, BTG2, C12orf43, C2CD2, CCAR2, CCDC62, CCDC97, CCNT1, CDC14B, CDC37L1, CDK5R1, CDKN2AIP, CEBPZ, CFAP184, CHD1, CHD9, CHERP, CHKA, CHMP7, CHRNA10, CIAO1, CLCN2, CLP1, CLUH, CMTM8, CNKSR3, COG2, CRTC2, CRTC3, CRYGS, CSNK2A2, CTU1, DBR1, DCUN1D3, DDI2, DDX20, DDX24, DDX27, DDX28, DDX31, DDX3X, DDX42, DDX5, DDX51, DDX55, DENND6B, DGKQ, DHCR7, DHX30, DHX38, DLG5, DNTTIP2, DUS1L, DUSP4, DYRK3, E2F4, E2F6, E4F1, ECPAS, EDRF1, EEPD1, EFCAB14, EGFLAM, EHMT1, EIF1AD, EIF3A, EMP2, ENDOV, EPHB3, EPHB4, EPM2AIP1, ESAM, ESS2, ETV3, EXOC8, EYA2, EYA3, FAF2, FAM120C, FAM131B, FAM217B, FAM222A, FASTKD2, FASTKD5, FBXO31, FBXW7, FDPS, FLVCR2, FOXF1, FOXF2, FOXK2, FOXL2, FOXN3, FRAT2, G3BP1, GAK, GCC1, GCLC, GEMIN4, GFER, GFOD1, GIT1, GLCE, GMPS, GRK4, GSPT2, GTF3C4, HABP4, HAND2, HIPK3, HMGCR, HMGCS1, HOXD3, HOXD8, HSPA12A, HSPA14, HYLS1, ICE1, ILKAP, INPP5A, INPP5E, INTS15, INTS5, IRS2, IRX1, IRX2, ITK, ITPKC, ITPRIPL2, JAGN1, JAK1, JAK2, JUN, KCNAB3, KCNJ14, KCTD2, KCTD6, KLF13, KLHL26, KLHL9, KPNA6, KRI1, LONRF2, LRRC14, MAD2L1BP, MAMLD1, MAP4K4, MAPKAPK2, MCL1, MED29, MEDAG, METTL16, MFN1, MICALL2, MKRN2, MOCS1, MOCS3, MRPL50, MSH6, MSL2, MSMO1, MSX1, MTCL2, MTF1, MTFR1L, MTRR, MVD, MVK, MYH3, MYPOP, NAA16, NANP, NECTIN1, NFATC3, NGDN, NHERF1, NKD1, NLE1, NOL9, NSDHL, NUFIP2, NUP153, OBI1, OGFR, OGFRL1, OSGIN1, OTUD3, OTULIN, OXTR, PABPC4, PANK1, PARP12, PCGF1, PCTP, PDCD7, PDS5B, PELI3, PELP1, PER1, PEX16, PGBD2, PHAF1, PHETA1, PHF20L1, PITHD1, PIWIL4, PLAGL2, PLEKHG6, PLEKHO2, PLPPR4, PNMA1, PNN, PPP1R15B, PPP1R37, PPP1R3D, PPP4R3A, PRDM11, PREB, PRPF38A, PRPF38B, PRPF39, PSMD5, PSPN, PTCD1, PTPDC1, PTRH2, PUS3, PWWP2A, RAB3IL1, RABGGTB, RAD54L2, RAE1, RARA, RBM17, RCE1, REX1BD, RGS20, RIOX1, RIPK1, RMC1, RNF216, RNF227, RPIA, RPP14, RPP38, RPUSD2, RTF1, S1PR2, SACK1H, SAFB, SAFB2, SAP130, SART3, SC5D, SELENOO, SETD1A, SF3A1, SFMBT1, SH3BP5, SIRAL1, SIRT7, SLC12A2, SLC19A2, SLC25A38, SLC25A44, SLC26A6, SLC30A1, SLC31A2, SLC35D1, SLC41A2, SLC45A1, SLC5A3, SLC7A8, SLC9A5, SLK, SLTM, SMG8, SMU1, SNAI2, SNN, SOS2, SPATA2, SPMIP1, SPRTN, SPSB2, SPTBN1, SRRM1, SRSF6, SS18L2, STARD5, SUGP1, SUV39H2, TACC1, TAF1C, TAMALIN, TASOR2, TBC1D13, TBC1D20, TBX1, TBX3, TERF2, TESK1, TFIP11, TG, TGS1, THAP7, THOC2, TIGD6, TIMM10B, TIMM29, TLNRD1, TMEM115, TMEM127, TOMM5, TP53RK, TPRA1, TRAF6, TRAPPC14, TRIM27, TRIM3, TRIM32, TRIM4, TRMT2A, TRUB2, TSPYL1, TWNK, UBN1, UBR3, UMPS, UPF1, USP38, USP46, UTP14A, VCPKMT, VKORC1L1, VPS26B, WDR36, WDR37, WDR6, WDR81, WFS1, XPR1, YTHDF2, ZBTB47, ZC3H3, ZCCHC2, ZDHHC11, ZDHHC18, ZFP36L1, ZKSCAN4, ZKSCAN5, ZNF106, ZNF132, ZNF134, ZNF17, ZNF229, ZNF264, ZNF276, ZNF28, ZNF283, ZNF304, ZNF316, ZNF317, ZNF318, ZNF319, ZNF324, ZNF34, ZNF354A, ZNF398, ZNF430, ZNF440, ZNF45, ZNF550, ZNF557, ZNF587B, ZNF592, ZNF595, ZNF652, ZNF689, ZNF696, ZNF7, ZNF701, ZNF746, ZNF749, ZNF761, ZNF765, ZNF771, ZNF777, ZNF778, ZNF79, ZNF800, ZNF816, ZNF830, ZNF845, ZNRF3, ZSCAN25
Column: 13059_2022_2662_MOESM2_ESM.xlsx-Table_S1-Unnamed_3

Genes (694): ABAT, ABCA7, ABHD17A, ABHD17B, ABHD2, ABL2, ABRAXAS2, ACSL4, ACTL10, ACTR3B, ACVR1B, ACVR2A, ADO, ADRA2A, ADRB2, AEN, AFG2B, AGAP9, AGFG1, AHDC1, AKAP17A, ALKBH4, AMD1, AMMECR1L, AMOTL1, ANGPTL4, ANKRD52, ANKS1A, AP1G1, AP5Z1, API5, ARC, ARFGAP1, ARHGAP39, ARHGAP4, ARHGEF4, ARID1A, ARK2N, ARL4A, ARMC5, ARMC8, ARPC5L, ASAP1, ASAP2, ATAD2, ATG101, ATG4B, ATP2B1, ATP6V0A2, ATXN7L3, AXIN1, B3GNT2, B4GALT3, B4GALT5, BAG3, BAG5, BAIAP2, BCL2L1, BCOR, BET1L, BLOC1S3, BMERB1, BORA, BRF2, BRMS1, BRPF1, BRPF3, BUD31, C1orf35, C3orf70, C8orf33, C8orf34, CAB39, CABLES1, CACTIN, CALM1, CAMKK1, CAMSAP1, CANT1, CAVIN4, CBARP, CCDC142, CCDC6, CCNE1, CCNH, CD2BP2, CD38, CDC27, CDC34, CDC42SE2, CDC50B, CDCA4, CDK13, CDK9, CDR2L, CDV3, CENPB, CEP85L, CFAP20, CFAP251, CFAP410, CHAMP1, CHMP1A, CHST3, CHST8, CLCF1, CLCN5, CLK4, COA7, COG3, COMMD5, CPEB2, CPEB4, CPSF6, CRK, CSNK1D, CSNK1G2, CSRNP1, CSRNP2, CTCF, CTDSPL, CYP26B1, CYTH3, DAB2IP, DCAF10, DCAF4, DCAF7, DCSTAMP, DDA1, DENND2B, DFFB, DHX15, DIS3, DIXDC1, DKC1, DLGAP4, DLX2, DLX3, DNAAF2, DNAH12, DNAJA1, DNAJA2, DNAJB1, DNAJC2, DOT1L, DPH2, DRC2, DRG2, DUSP2, DUSP7, DYNLL2, DYRK1A, DYRK2, DZIP1L, EDC3, EDC4, EFHD1, EFR3A, EFR3B, EHD1, EIF2AK3, EIF3G, ELF1, ELMO3, ELOA, ELOF1, ELOVL4, ELP5, EN1, EPB41L4B, EPC1, ERRFI1, ETF1, ETS2, EXO5, EXOSC4, EXTL3, EZR, F3, FADD, FAM133B, FAM13B, FAM168B, FAM180A, FAM43B, FAM53B, FARP2, FBRS, FBXL12, FBXL13, FBXL19, FBXW5, FDXACB1, FEM1A, FEN1, FIZ1, FJX1, FLVCR1, FMNL3, FNDC3A, FOXC2, FOXL1, FOXN2, FRMD8, FSCN2, FUBP3, FZD5, FZD9, FZR1, GABPB1, GADD45A, GAS2L1, GATAD2A, GBA2, GDF6, GFOD2, GFPT2, GGCX, GID8, GJC1, GJC2, GLIS3, GLYR1, GMEB1, GMEB2, GNB1L, GNL2, GOLPH3, GORASP1, GORASP2, GOSR1, GPAT4, GPN2, GPR157, GPR4, GPR63, GPR68, GPSM1, GRAMD2B, GRWD1, GTF2F1, GTF2H1, GTPBP4, GZF1, H2AX, HAPSTR1, HBEGF, HDGFL2, HEYL, HGS, HIC2, HIVEP3, HMGA2, HNRNPF, HNRNPU, HOMER3, HOOK3, HPS6, HSPA14, HSPH1, ID4, IDI1, IER5, IFITM10, IFT54, ING2, INSYN2A, IPPK, IQGAP2, IRF2BP1, IRX3, ITPRIP, JMJD4, KCNG1, KCTD12, KCTD13, KCTD17, KCTD5, KHSRP, KIFBP, KLC2, KLF10, KLF16, KLF4, KLHL18, KLHL2, KLHL22, KRT5, KTI12, LAG3, LARP1B, LARP4, LARP4B, LASP1NB, LCAT, LCMT2, LCOR, LFNG, LIMD2, LLPH, LRATD1, LRRC1, LRRC4, LRRC41, LRRC47, LRRC73, LRRC8A, LRRN3, LRWD1, LTV1, LUC7L, LUC7L2, LYPLA2, MAGEH1, MAGEL2, MAGOH, MAP2K2, MAP2K3, MAP2K4, MAP3K11, MAP3K4, MARCKSL1, MARK2, MARK4, MAT2A, MBD1, MCM9, MECP2, MED26, MEF2A, MEPCE, MEX3D, MFSD2A, MGRN1, MIEF1, MIGA2, MINAR1, MLXIP, MMP19, MPHOSPH10, MRPL32, MSANTD2, MTA2, MTSS1, MUL1, MYO1D, MYO5C, NAA15, NAA60, NAT1, NAT9, NCDN, NCK2, NCOA4, NEB, NECTIN4, NFATC2, NFE2L3, NFYA, NHSL2, NKPD1, NKX3-1, NKX3-2, NME2, NOL10, NOL6, NOP2, NOP56, NOTCH1, NPLOC4, NRBP1, NRIP1, NSUN2, NT5DC3, NUBP1, NUFIP1, NUP98, NXT1, ORMDL3, OSBP, OTUD7B, OTULINL, PAG1, PAK4, PANX1, PARS2, PAX8, PDE8A, PDGFA, PDXDC1, PDXK, PDZD8, PER2, PGBD5, PHAX, PHF23, PHF5A, PHLPP2, PHRF1, PIAS3, PIK3R3, PITPNA, PITPNM2, PKNOX1, PLEKHA7, PLEKHG2, PLEKHG4B, PLK3, PMM2, PMPCA, POGK, POLDIP3, POLE3, POLR1C, POLR2C, POLR3C, PPIF, PPP1R10, PPP1R12C, PPP1R9B, PPP2R2D, PPP6R1, PPRC1, PPTC7, PRCC, PROB1, PROM1, PRPF40A, PRR5, PSMD11, PSMD9, PTBP1, PTPN1, PTPN9, PTPRJ, PURB, PWP2, PXDC1, PXYLP1, RAB15, RAB35, RABEP1, RAF1, RANBP2, RANBP3, RAPGEF5, RARB, RASA2, RASAL2, RBM12, RBM25, RBM28, RBM38, RCL1, RCOR1, REST, REV1, RFNG, RGS19, RHBDL1, RHBDL3, RHOG, RHOT2, RIC8A, RIN1, RINT1, RIPOR2, RNASEH1, RNF115, RNF126, RNF149, RNF152, RNF185, RNF25, RNPS1, ROCK1, RORA, RPAP3, RPF1, RPS6KC1, RPUSD1, RREB1, RRP1, RRP36, RRS1, RSL1D1, RTCB, RTL10, RTL6, RUNDC1, SACK1D, SACS, SAP30BP, SARM1, SART1, SATB2, SCARF2, SCYL1, SDC4, SEC14L1, SEC14L2, SEC23IP, SEC61G, SENP5, SERTAD1, SERTAD3, SETD3, SF1, SF3B2, SFPQ, SFXN5, SGTA, SH3GL1, SH3GL3, SHC3, SHROOM3, SIMC1, SIVA1, SLA, SLBP, SLC16A12, SLC17A5, SLC20A1, SLC25A33, SLC26A2, SLC2A4, SLC31A1, SLC35C1, SLC35E4, SLC38A12, SLC46A3, SLC66A2, SLC67A2, SLC9A1, SMAD7, SMARCA1, SMTN, SNAI1, SNAP25, SNAPC4, SNCAIP, SNIP1, SNRNP35, SNX8, SOCS1, SOWAHC, SP110, SPATA2L, SPINDOC, SPIRE1, SPRY4, SQLE, SRD5A1, SRP54, SRSF7, SS18L1, ST7, STAB2, STX1A, STXBP6, SUCO, SUPT5H, SUV39H1, SYS1, SZRD1, TAB2, TADA2B, TAF1D, TAF5L, TAOK2, TARS3, TBC1D10B, TBL3, TCF3, TCF7, TEKTIP1, TENT4A, TET3, TFB2M, THAP4, THBD, THRB, TIMM22, TIMM8A, TIPARP, TIPE3, TMED6, TMEM11, TMEM120B, TMEM151A, TMEM201, TMEM222, TMEM250, TMEM39A, TMT1B, TOE1, TOLLIP, TOMM70, TOP1, TPRN, TRABD, TRAF3, TRAF4, TRIM11, TRIM61, TRIP12, TRIR, TRMT10C, TRMT6, TSC22D2, TSPYL2, TSSC4, TTC39B, TTLL11, TYRP1, UBASH3B, UBE2D2, UBE2J1, UBE2J2, UBE2Q1, UBE3A, UBP1, UBTD1, UBTF, UCK2, UPF3A, UQCC4, URB2, USF1, USP10, USP36, USP7, UTP3, VASH2, VAV2, VAV3, VPS18, WAPL, WASHC2A, WBP4, WDR20, WDR55, WHRN, WNT16, WTIP, XDH, XIRP1, XRN2, YRDC, YTHDF1, YY1, YY1AP1, ZBED4, ZBTB11, ZBTB2, ZBTB24, ZBTB49, ZBTB8A, ZC3H14, ZC3H7A, ZDHHC8, ZFAND2A, ZFP36, ZFPM1, ZFYVE27, ZMYND19, ZNF143, ZNF189, ZNF2, ZNF200, ZNF202, ZNF26, ZNF263, ZNF275, ZNF385A, ZNF408, ZNF432, ZNF469, ZNF511, ZNF513, ZNF526, ZNF574, ZNF578, ZNF579, ZNF584, ZNF597, ZNF598, ZNF622, ZNF629, ZNF672, ZNF787, ZNF865, ZNFX1, ZSCAN5A
Column: 13059_2022_2662_MOESM2_ESM.xlsx-Table_S1-Unnamed_4

Genes (125): AARD, AARS1, ADM2, AGPAT2, ANKEF1, ANPEP, ARHGAP29, ARHGEF2, ARK2C, ATF4, ATF5, B3GNT5, BARX1, BEND5, C2orf72, C3orf18, CASP9, CCDC152, CCL28, CD163, CD163L1, CENPE, CEP152, CFAP263, CKB, CLDN7, CLEC2D, CLTCL1, COL11A1, COQ2, CORIN, CPM, CPS1, CYP11A1, CYP19A1, CYP1B1, DDIT3, DENND3, DKK2, DPYD, DPYSL4, ECI1, ENPP2, ESYT1, FANCG, FANCI, FBN2, FBXO41, FBXO9, FHL1, GDF5, HDAC11, IFI44, IFI44L, IKBKB, IL20RB, IQCB1, JAK3, KATNB1, LEP, LRRC27, LSP1, LURAP1L, MAP2, MAPK11, MARCHF10, MOCOS, MT1F, NDRG1, NEFL, NIBAN1, NIPAL3, OBSL1, ODF2L, OMD, PHGDH, PHYHIP, PIP5KL1, PLSCR1, PPOX, PRKD2, PTER, RACGAP1, RBCK1, RCCD1, RGCC, RHCG, RPS6KA2, RSPO1, RTN2, S100P, SAA1, SAA2, SDHAF4, SERPINB1, SLC24A1, SMIM10, SMOX, SNTA1, SNX10, SPEF2, SQOR, ST6GALNAC3, STEAP4, STMN2, STS, TAF15, TBL1X, TCAF2, TFRC, TLE6, TMTC1, TOP2A, TRIB3, TRPM4, TUBE1, UBXN2A, ULBP1, ULK2, UNC119, USP28, WASF2, ZEB1, ZNF382, ZNF395
Column: 13059_2022_2662_MOESM2_ESM.xlsx-Table_S1-Unnamed_5

Paper: PMC8996409 (part 1 of 3)
